Gene lists read by software from the paper's tables and supplementary files (Rummagene). Names were converted to human gene symbols, whatever the organism studied; row order is not kept.

Genes (1984): AADAT, AANAT, AAR2, ABCB1, ABCB10, ABCB5, ABCB8, ABCC8, ABCD1, ABCF2, ABCG5, ABI1, ABO, ACAD8, ACKR4, ACOT6, ACOT7, ACP5, ACP7, ACSL3, ACSL6, ACSM5, ACSS2, ACTL7A, ACTN1, ACTR5, ADAM15, ADAM33, ADAMDEC1, ADAMTS10, ADAMTS14, ADAMTS16, ADAMTS2, ADAMTS4, ADAMTSL5, ADAT1, ADGRB1, ADGRG6, ADGRL1, ADIRF, ADPRM, ADRA2A, ADRA2B, ADRB1, AGBL1, AGER, AGFG1, AGR2, AGR3, AGXT, AHCY, AIRE, AJAP1, AKIP1, AKT1, ALAD, ALDH18A1, ALDOA, ALDOC, ALG8, ALK, ALPL, AMPD3, ANGEL2, ANKDD1B, ANKRD1, ANKRD22, ANKRD30BL, ANKRD44, ANXA11, AP1G1, AP1G2, AP3S1, AP3S2, APBA2, APELA, APOBEC3B, APOC2, APOC3, APOM, AQP1, AQP11, AQP5, AQP7, ARFGAP1, ARHGAP10, ARHGAP22, ARHGAP24, ARHGAP26, ARHGAP31, ARHGAP36, ARHGAP42, ARHGAP44, ARHGDIA, ARHGEF10, ARHGEF18, ARHGEF39, ARHGEF4, ARID3B, ARK2C, ARL11, ARL4D, ARL6IP6, ARMS2, ARPC2, ARPC4, ARRB2, ARSB, ASAH1, ASAP3, ASCL4, ASPA, ASPNAT, ATAD2, ATAD3A, ATAD3B, ATL3, ATOH8, ATOX1, ATP13A5, ATP5F1D, ATP5MF-PTCD1, ATP6V1H, ATP8A1, ATXN3, ATXN7L3, ATXN7L3B, AVPR1B, AXIN1, AZIN1, B3GALT2, B3GAT1, B3GNT7, B3GNT9, BACE1, BAG6, BANF2, BANP, BARX1, BASP1, BAX, BBOX1, BBS1, BCL11A, BDKRB1, BEST1, BEST4, BEX1, BIN1, BLCAP, BLNK, BLOC1S1, BMP5, BOLA1, BSPRY, BTBD9, BTN1A1, BTN2A1, C10orf105, C12orf57, C13orf42, C14orf132, C14orf180, C18orf63, C19orf18, C19orf81, C1QB, C1QC, C1QTNF6, C1orf116, C1orf122, C1orf146, C1orf185, C1orf216, C1orf226, C20orf144, C20orf173, C2orf72, C3orf49, C3orf80, C4B, C4orf50, C8orf58, C9orf153, CA12, CA3, CA6, CABLES2, CABS1, CACFD1, CACNA1H, CACNA2D3, CACNB1, CACNB2, CACNG3, CACNG7, CACNG8, CAD, CADM1, CALCA, CALM3, CALML4, CALML5, CAMKV, CAP1, CAPN13, CAPN2, CAPN5, CAPN6, CAPN8, CARF, CARMIL1, CARNS1, CASKIN2, CASP4, CASZ1, CATSPERH, CBL, CBLN4, CBX6, CBX7, CCDC106, CCDC124, CCDC160, CCDC172, CCDC18, CCDC182, CCDC183, CCDC198, CCDC28B, CCDC50, CCDC7, CCDC74A, CCDC74B, CCDC8, CCDC80, CCDC86, CCDC88B, CCDC97, CCDC9B, CCK, CCL13, CCL14, CCS, CCT7, CCT8L2, CD163, CD164, CD19, CD1A, CD300LD, CD37, CD63, CDC42EP4, CDH17, CDH22, CDHR3, CDKN1C, CDKN2A, CDO1, CDSN, CEBPZOS, CELA2A, CELA3B, CENPK, CENPN, CENPW, CEP126, CEP131, CEP290, CEP41, CEP44, CEP55, CEP89, CERS4, CFAP100, CFAP126, CFAP161, CFAP44, CFAP70, CFAP74, CFAP97D2, CFHR1, CGB7, CGREF1, CHCT1, CHD8, CHFR, CHL1, CHRDL1, CHRNB1, CHRNG, CHST11, CHST14, CIART, CIMIP2A, CIMIP4, CIPC, CIRBP, CIROZ, CITED1, CLASP1, CLCNKB, CLDN8, CLEC17A, CLEC18C, CLEC1B, CLEC7A, CLIC3, CLN3, CLPB, CLPP, CLPSL1, CLPTM1, CLRN1, CLSPN, CNDP1, CNGA1, CNGA2, CNGB3, CNNM3, CNOT10, CNOT3, CNP, CNPY2, CNTN2, CNTN3, COG1, COL12A1, COL17A1, COL9A1, COLGALT1, COLGALT2, COMMD4, COPG1, COPRS, COPS6, COQ10A, COQ8A, CORIN, CORO1A, CORO7, CORO7-PAM16, COX5B, COX8A, CPE, CPNE9, CPSF1, CPSF6, CPXM1, CPXM2, CPZ, CRACR2A, CRB3, CRISPLD1, CRLF1, CRNN, CRY2, CRYBB1, CRYBG1, CSF1, CSMD2, CSPG5, CST1, CST11, CST8, CSTF2, CTC1, CTDP1, CTDSP1, CTDSP2, CTHRC1, CTIF, CTRB1, CTXND1, CUEDC1, CWH43, CXCL16, CXCL5, CXCL6, CXCR3, CYB5D1, CYBA, CYBB, CYFIP2, CYGB, CYP20A1, CYP2C19, CYP2C9, CYP2W1, CYP3A7, CYP4A11, CYP4F12, CYP4Z1, CYS1, DACT3, DAOA, DAPK2, DBN1, DCAF12L1, DCAF4L2, DCDC2, DCHS1, DCTN3, DCXR, DDR1, DDX19A, DDX20, DDX28, DDX47, DDX50, DECR1, DEFA6, DEFB118, DEFB132, DEFB136, DENND4C, DENND5A, DGAT1, DGCR8, DGKD, DHRS4, DHRS4L2, DHX30, DHX37, DIO3, DIRAS3, DISP3, DLEU7, DLX1, DLX6, DMAC2, DMWD, DNAH5, DNAH8, DNAJB2, DNAJC9, DNMBP, DNMT3L, DOC2A, DOCK2, DOK5, DPPA5, DPY19L1, DPYSL2, DRC3, DRD3, DRD5, DRGX, DSCAML1, DSEL, DUS3L, DUSP12, DUSP23, DUSP6, DUXB, DVL1, DVL3, DXO, DYNLL2, DYNLRB1, E4F1, EBF3, ECEL1, ECHS1, ECM1, ECSIT, EDDM3A, EDN2, EEF1B2, EFCC1, EFHC1, EFNA1, EFNA2, EFNA5, EGFL6, EGFL7, EGR2, EGR3, EHD2, EHF, EIF3M, EIF4E, EIF4E1B, EIF4EBP2, EIF4H, EIF5AL1, ELOA, ELOB, ELOVL7, EMC1, EMC10, EMC3, EMC4, EMC6, ENGASE, ENPP6, ENTHD1, ENTPD6, ENTPD7, ENTR1, EPB41L3, EPG5, EPHA10, EPHB4, EPHB6, EPM2A, EPX, ERBB3, ERI3, ERN2, ERP27, ETNPPL, ETV2, EXOC4, EXOSC2, EXOSC5, EXOSC9, EYA1, EYA3, F2R, F2RL1, FABP1, FAIM2, FAM110A, FAM120A, FAM120C, FAM131C, FAM174A, FAM177B, FAM180A, FAM180B, FAM204A, FAM20C, FAM217A, FAM234B, FAM43B, FAM76A, FAM81B, FAM9A, FANCD2, FARS2, FASTKD4, FAXDC2, FBLN7, FBN3, FBRS, FBXL12, FBXO10, FBXO25, FBXO4, FBXO5, FCGBP, FDX2, FEM1A, FER, FERMT3, FFAR2, FFAR4, FGF17, FGF18, FGF5, FGF9, FGFRL1, FGGY, FGL1, FGL2, FHL3, FHL5, FIBCD1, FIZ1, FLG, FLRT1, FLT4, FNDC8, FNIP1, FOXA3, FOXB1, FOXC1, FOXE1, FOXE3, FOXJ1, FOXL2, FOXRED2, FREM3, FRG2C, FSD1L, FSIP1, FSTL1, FTO, FUCA1, FUNDC1, FURIN, FUT2, FUT9, FXYD5, FYB2, FZD2, FZD8, GAA, GAB4, GABARAPL1, GABRA6, GABRE, GALE, GALNT18, GAN, GATA3, GBA1, GBF1, GBP3, GCA, GCC1, GCDH, GCKR, GCNT3, GCSAML, GDF7, GFAP, GGT1, GGT6, GH2, GHRL, GINS2, GJA9, GJB6, GLDC, GLI2, GLO1, GLS2, GLTPD2, GNB2, GNB5, GNG10, GNG3, GNG4, GNGT2, GOLGA3, GOLGA7B, GOLGA8T, GOLM1, GOLPH3, GOSR1, GP2, GPAM, GPBAR1, GPD1L, GPD2, GPM6A, GPM6B, GPR139, GPR160, GPR162, GPR25, GPR39, GPR52, GPRASP3, GPRC5A, GPS1, GPT, GREM1, GRIN1, GRINA, GRTP1, GRXCR1, GRXCR2, GSC, GSDME, GSG1L, GSTA3, GSTM2, GSX1, GTF3C1, GTPBP2, HAPLN2, HAS1, HAUS1, HAUS3, HBB, HBD, HBQ1, HCN3, HDAC3, HDGF, HEBP1, HECTD3, HECTD4, HELB, HELZ2, HEPACAM, HEPH, HEPN1, HERC6, HES2, HES5, HHATL, HIPK4, HIVEP2, HIVEP3, HJURP, HJV, HLA-DRA, HLA-F, HMG20B, HMGCL, HMOX2, HNF1B, HNRNPA0, HNRNPA2B1, HNRNPH1, HNRNPUL1, HOMER3, HOXA1, HOXA2, HOXC10, HOXC11, HOXC9, HOXD10, HOXD12, HOXD8, HP1BP3, HPCAL1, HPGD, HPS1, HR, HRAS, HRCT1, HSH2D, HSPA12A, HSPA1A, HSPA8, HSPB1, HSPB9, HTR2B, HTR3B, HTR3C, HTR3E, HTR4, HUNK, HUWE1, HYAL2, IDE, IDS, IER2, IER3, IFFO2, IFITM10, IFITM2, IFITM5, IFNA6, IFNL1, IFT38, IFT43, IFT54, IFT74, IGF2, IGFL4, IGIP, IGLON5, IGSF10, IGSF21, IKZF2, IL17RB, IL17RE, IL18RAP, IL19, IL1A, IL20RA, IL37, IL4R, ILDR1, INF2, INHBB, INHBE, INKA2, INO80, INO80E, INPP4A, INPP5A, INPPL1, INS-IGF2, INSM1, INSYN1, IQCH, IRF2BPL, IRF6, IRGM, ISLR2, ITGA3, ITGB1BP2, ITGB2, ITK, ITM2A, ITPKA, ITPRID2, IZUMO1, JAG2, JARID2, KANK4, KATNAL1, KATNB1, KBTBD11, KCNA2, KCNB1, KCNC3, KCNC4, KCNE5, KCNG1, KCNH3, KCNIP1, KCNJ10, KCNMB4, KCNN1, KCNQ2, KCNQ5, KCNT2, KCTD1, KCTD11, KCTD21, KDELR3, KDM2B, KERA, KHDC3L, KHDRBS1, KHK, KIAA1217, KIAA1549L, KIAA1958, KIF12, KIF13B, KIF22, KIF27, KIF2C, KIFC2, KIFC3, KIR2DL1, KIR3DL2, KISS1, KLC2, KLF10, KLHDC9, KLHL32, KLK2, KLK4, KLK8, KPNA2, KRABD4, KREMEN1, KRT13, KRT14, KRT19, KRT25, KRT28, KRT5, KRT6C, KRT7, KRT79, KRT85, KRTAP10-12, KRTAP12-3, KRTAP19-3, KRTAP20-1, KRTAP20-3, KRTAP22-1, KRTAP27-1, KRTAP29-1, KRTAP5-11, KRTAP5-3, KRTAP6-1, KRTAP6-3, KRTAP9-7, KXD1, KYAT1, KYAT3, L3HYPDH, LAIR1, LAMA1, LAMA5, LAMC3, LAMP3, LAMTOR5, LARGE1, LARP1B, LARP4, LASP1, LBX1, LCA5, LCN9, LDB1, LDB2, LDLRAD4, LENEP, LENG8, LGALS14, LGALS16, LGI3, LHFPL2, LHFPL5, LHX1, LHX5, LILRA5, LILRB2, LIM2, LIMCH1, LIN7B, LINC02210-CRHR1, LINGO4, LIPA, LMBRD1, LMF1, LMF2, LMNTD2, LONRF3, LOXL3, LPAR4, LPO, LPP, LRFN1, LRIG1, LRIG3, LRPPRC, LRRC14B, LRRC43, LRRC49, LRRC55, LRRC66, LRRFIP2, LRRN1, LRRN4CL, LRTM1, LRTM2, LSM14B, LSM3, LSS, LTBP1, LTC4S, LY6D, LYAR, LYNX1, LYPD4, LYPD6B, LYRM9, LYSMD1, MAB21L2, MAD2L1BP, MAD2L2, MAF, MAFB, MAGEA12, MAGEA6, MAGEB1, MAGEB16, MAGEB5, MAGED2, MAGI2, MAGIX, MAMDC4, MANF, MAP1B, MAP1LC3C, MAP2K5, MAPK13, MAPK4, MAPK8IP3, MAPRE3, MARK2, MAS1, MASP2, MAST1, MATN2, MAZ, MB, MBNL3, MBTD1, MC1R, MCF2L, MCL1, MCM10, MDH1B, ME3, MED15, MEDAG, MEIKIN, MFRP, MFSD1, MFSD6, MGAT5, MGMT, MGP, MICA, MICAL1, MICAL2, MICB, MIEF2, MINDY1, MIP, MIPOL1, MIS18A, MKNK2, MLLT6, MMP15, MMP24, MMS19, MOB4, MORN3, MOXD1, MPEG1, MPG, MPP7, MPPE1, MPPED2, MPV17, MRGPRG, MRGPRX3, MROH2B, MRPL20, MRPL21, MRPL40, MRPL9, MRPS18B, MSL1, MSTO1, MSX1, MTMR1, MTMR14, MTNR1A, MTRF1L, MTUS1, MUC16, MUC5AC, MUCL1, MXD4, MXRA5, MYBBP1A, MYCBP2, MYEOV, MYF6, MYH13, MYH7, MYH7B, MYH9, MYL2, MYL3, MYL6, MYO1C, MYO1D, MYO3A, MYO5C, MYO6, MYO7A, MYOCOS, MYSM1, MZT2B, NAA15, NACA, NACC2, NAIF1, NANOGNB, NANOS2, NAT10, NATD1, NAV1, NBPF3, NBPF6, NBR1, NCAM1, NCAPG2, NCBP2, NCCRP1, NCS1, NDE1, NDP, NDUFA7, NDUFAF8, NDUFB11, NDUFS3, NDUFS7, NDUFV1, NEBL, NECAP2, NECTIN1, NEDD4, NELL2, NEU3, NEUROG2, NF1, NFASC, NFATC4, NGF, NHSL3, NID2, NIPAL3, NKD1, NLE1, NLGN4X, NLRX1, NMUR1, NOC2L, NOL4L, NOTCH1, NOTCH3, NOTO, NPAS2, NPBWR2, NPC1, NPFFR1, NPHP4, NPM3, NPY4R2, NPY5R, NR4A1, NRBP2, NRG3, NSFL1C, NSMCE4A, NSUN7, NTHL1, NTN4, NUDT14, NUDT3, NUMBL, NUP210, NUP93, NUPR1, NVL, NXF1, NXPE1, NXPH4, NYNRIN, NYX, OASL, OBSL1, OGFOD2, OGFR, OLA1, OPA1, OPALIN, OPRK1, OPTN, OR10A3, OR10K1, OR13H1, OR14A2, OR1A1, OR1I1, OR1L6, OR2A25, OR2A5, OR2B2, OR2C1, OR2D3, OR2L2, OR2M4, OR2T33, OR2T6, OR3A1, OR4C5, OR4F5, OR4S2, OR51A7, OR52B6, OR52M1, OR56A1, OR5A2, OR5M11, OR6N1, OR6N2, OR8B8, OR8J3, OR9A4, OR9K2, OSBPL9, OSER1, OTOG, OTOP3, OTOR, OTUD7B, OTX1, OXT, P2RX1, P2RY11, P2RY12, P2RY13, P2RY4, PABPC1, PABPC4, PACSIN1, PADI1, PAEP, PAFAH1B3, PAIP2B, PAK1, PAK1IP1, PAK3, PALMD, PANK1, PAPPA2, PAPSS1, PARP16, PARVB, PASK, PAX3, PAX4, PAX8, PCARE, PCBD1, PCDH12, PCDH9, PCDHB10, PCDHB14, PCDHB2, PCDHGB3, PCF11, PCGF2, PCGF3, PCIF1, PCNX1, PCNX2, PCP4, PCSK1, PCSK4, PCYOX1L, PDCD1LG2, PDCD6IP, PDE1C, PDE4A, PDE4C, PDE4D, PDE6B, PDE8A, PDE8B, PDK2, PDLIM2, PDLIM5, PDZD11, PDZK1, PEG3, PEPD, PFAS, PGAP3, PGBD5, PGRMC2, PHETA2, PHF11, PHKG1, PHPT1, PHYKPL, PI16, PIGL, PIGQ, PIK3R1, PIK3R3, PIM1, PIP, PIP4P1, PJA2, PKD1L1, PKHD1, PKM, PKNOX2, PLA2G12B, PLA2G4D, PLA2G4E, PLA2G6, PLCD3, PLCD4, PLCE1, PLD6, PLEKHA5, PLEKHF1, PLEKHG7, PLEKHH1, PLET1, PLIN1, PLK3, PLPP2, PLXNC1, PMCH, PMF1-BGLAP, PMIS2, PNLIPRP3, PNMA5, PNMA8A, PNMA8C, POC1B, POLA1, POLD1, POLE, POLI, POLK, POLR1A, POLR2D, POLR2F, POMC, PON2, POU3F3, PPBP, PPFIA4, PPIC, PPP1CB, PPP1R12A, PPP1R14A, PPP1R18, PPP1R1B, PPP1R36, PPP1R9B, PPP4C, PPP4R2, PPT2, PPY, PRAC1, PRB3, PRDM16, PRDX1, PRG3, PRH2, PRICKLE3, PRKAA1, PRKCD, PRKD3, PRKDC, PRNP, PROB1, PROC, PROP1, PROX1, PRPF4, PRPF40A, PRPF40B, PRPH, PRPSAP2, PRR14L, PRR23E, PRR36, PRR5, PRR7, PRR9, PRSS22, PRSS36, PRSS37, PRSS53, PRSS56, PRXL2B, PSD2, PSD3, PSG4, PSG6, PSG8, PSMB6, PSMC2, PSMD8, PSMD9, PSMF1, PTBP1, PTCH2, PTCHD1, PTF1A, PTGDS, PTGER4, PTGES3, PTGIS, PTK6, PTN, PTPN5, PTPN6, PTPRF, PTPRH, PTPRM, PTPRR, PTPRS, PURG, PVALEF, PYGB, PYGO2, QSOX1, RAB11FIP3, RAB19, RAB24, RAB3A, RAB42, RAB4A, RAB9B, RABAC1, RAD23A, RAD51AP1, RAD54B, RAI14, RALGPS2, RAN, RANGRF, RAP1GDS1, RAPGEFL1, RAPH1, RAPSN, RASGEF1B, RASGRP2, RASL10A, RASL11A, RASSF6, RAVER1, RAX, RBFOX2, RBP2, RBPMS, RCAN1, RCAN3, RCHY1, RCOR1, RDH8, RDX, RECQL5, REEP6, REG1A, REG3A, REG3G, RELL1, REPIN1, RERE, RFC4, RFTN1, RFX1, RFXANK, RGS20, RGS4, RGS6, RHBDD3, RHBDL2, RHCG, RICTOR, RILPL1, RIPOR3, RMND1, RNASE1, RNASE10, RNASE11, RNASE12, RNASE6, RNF103, RNF126, RNF145, RNF152, RNF157, RNF166, RNF207, RNF208, RNF212B, RNF225, RNF26, RNF31, RNF34, RNF38, RNF4, RNF6, ROBO3, ROMO1, ROR2, RP1L1, RPE65, RPL13, RPL17, RPL3, RPL31, RPL35, RPL36, RPL39, RPL7A, RPLP2, RPP30, RPS10, RPS3, RPS7, RPTOR, RREB1, RSPH14, RTL6, RTP5, RTTN, RUNDC1, RUVBL1, S100A13, S100A14, S100A16, S100A3, S100A7A, S100A8, S1PR2, SAA1, SAA2, SAP130, SAP30, SARDH, SATB1, SCAND1, SCG5, SCGB1A1, SCGB2A1, SCHIP1, SCML4, SCN4A, SCNN1B, SCNN1D, SCRG1, SCRIB, SCRN3, SCUBE1, SDK1, SDR42E2, SEC23A, SEC24C, SEC31A, SELENOO, SEMA5A, SENP5, SERHL2, SERINC4, SERP1, SERPINA10, SERPINB1, SERPINB5, SERTAD3, SERTM1, SETX, SFRP5, SFT2D3, SGCD, SGCZ, SGPL1, SGSM2, SH2B1, SH2D3A, SH2D4A, SH3GL2, SH3GLB1, SHISA4, SHISAL2B, SHLD1, SHROOM2, SIAH3, SIGLEC10, SIGLEC15, SIM2, SIRT3, SIRT7, SIVA1, SIX6, SKI, SKIC8, SKP1, SLAMF9, SLC10A1, SLC10A4, SLC16A6, SLC1A5, SLC22A12, SLC22A16, SLC25A1, SLC25A16, SLC25A19, SLC25A23, SLC25A39, SLC25A40, SLC25A46, SLC25A6, SLC26A5, SLC27A1, SLC27A3, SLC32A1, SLC35B1, SLC35F3, SLC35G1, SLC38A11, SLC38A6, SLC38A8, SLC38A9, SLC39A13, SLC39A14, SLC4A11, SLC4A2, SLC4A7, SLC4A9, SLC50A1, SLC5A4, SLC60A2, SLC61A1, SLC68A1, SLC6A14, SLC6A2, SLC6A8, SLC75A1, SLC7A4, SLC7A9, SLC8A3, SLC9A5, SLC9A8, SLCO1C1, SLN, SLURP2, SLX1B, SLX4, SMAD7, SMARCA4, SMARCC2, SMARCD2, SMCO2, SMG6, SMG8, SMIM2, SMTN, SMTNL1, SNAP47, SNAPC2, SNAPC3, SND1, SNRPD3, SNRPN, SNTA1, SNX12, SNX27, SNX29, SNX8, SOAT2, SOWAHA, SP5, SP7, SPACA4, SPANXN4, SPATA13, SPATA20, SPATA31F3, SPATA4, SPATA45, SPATA46, SPDEF, SPDL1, SPDYC, SPG7, SPINK14, SPINK8, SPMAP2, SPMIP1, SPP2, SPR, SPRR2G, SPRYD4, SPSB3, SPSB4, SRD5A1, SREBF2, SRF, SRP19, SRP68, SRPX, SSBP3, SSC5D, SSTR4, SSX1, ST3GAL1, ST6GAL1, ST6GALNAC1, ST6GALNAC6, ST7L, ST8SIA5, STAC, STAT3, STIP1, STK24, STK35, STK38, STK40, STOML2, STPG4, STX18, STX1A, STXBP5L, SUGCT, SULT1A1, SUN2, SUSD5, SUSD6, SV2A, SYBU, SYCE1L, SYDE1, SYK, SYNC, SYNDIG1L, SYNJ1, SYP, SYT3, SYT4, TAAR5, TACC1, TACC2, TACR2, TAF11, TAF13, TAF15, TAF1B, TAF1C, TAF1D, TAF4, TAF5L, TAF6, TAF6L, TAF7L, TANC2, TAOK2, TARBP2, TATDN2, TBC1D13, TBC1D14, TBC1D21, TBC1D22B, TBL3, TBX1, TC2N, TCEANC, TCF4, TDRD12, TEAD2, TECR, TENT5C, TES, TESK1, TET1, TEX10, TEX11, TEX13D, TEX19, TEX29, TEX47, TEX52, TEX54, TFAP2B, TFF1, TFF3, TG, TGM4, TGS1, THADA, THBS4, THOC3, THOC7, TIGAR, TIMM44, TIMM8A, TIMP4, TIPE2, TIRAP, TJAP1, TJP1, TKFC, TKT, TLE6, TLL1, TLR3, TLX3, TM7SF2, TM9SF2, TMCC3, TMEM106A, TMEM108, TMEM140, TMEM143, TMEM158, TMEM171, TMEM181, TMEM212, TMEM215, TMEM219, TMEM221, TMEM272, TMEM31, TMEM51, TMEM80, TMEM89, TNF, TNFRSF10A, TNFRSF10C, TNFRSF11A, TNFRSF1A, TNFRSF21, TNFSF12, TNFSF12-TNFSF13, TNFSF18, TNIK, TNIP1, TNNT1, TOMM40, TOMM5, TP53BP2, TP53I13, TP73, TPD52, TPD52L3, TPMT, TPPP, TPRX1, TPST2, TRAM2, TRAPPC1, TRAPPC2B, TRAPPC2L, TRAPPC3L, TREM2, TREML2, TRH, TRIB1, TRIB2, TRIM15, TRIM28, TRIM39, TRIM45, TRIM5, TRIM58, TRIM6, TRIM8, TRIOBP, TRIP6, TRMT10B, TRPC3, TRPC7, TRPM3, TRPV3, TRRAP, TSHZ1, TSNARE1, TSPAN15, TSPO, TST, TTC24, TTC38, TTC8, TTLL7, TUBA8, TUBB, TUBGCP6, TXNDC11, TYMP, TYRO3, TYRP1, TYW1B, UBASH3B, UBE2D4, UBE2J2, UBE2O, UBE2QL1, UBE2V2, UBE4B, UBFD1, UBXN7, UFC1, UFM1, UGT1A9, UMOD, UNC13A, UNC13C, UNC45A, UNC45B, UNC5C, UNC5D, UPF1, UQCRH, USE1, USP10, USP22, USP32, USPL1, UTF1, UTP23, VAMP5, VANGL2, VIPAS39, VKORC1, VOPP1, VPS13D, VPS25, VPS37A, VPS39, VPS53, VTA1, VWA3A, VWA5A, WAC, WAS, WDR24, WDR38, WDR4, WDR83, WDR88, WDR89, WDR91, WEE1, WFDC10B, WFDC11, WFDC9, WIPI1, WLS, WNT10A, WNT8A, WNT9A, WNT9B, WTAP, WTIP, XAGE3, XCR1, XIAP, XPNPEP1, XPO5, XPO6, XYLT1, YBEY, YDJC, YIPF1, YPEL2, YWHAE, YWHAZ, ZAR1, ZBTB26, ZBTB4, ZBTB7B, ZC3H7B, ZC3H8, ZCCHC2, ZCCHC4, ZDHHC1, ZDHHC11B, ZDHHC18, ZDHHC22, ZDHHC4, ZDHHC5, ZDHHC8, ZFAT, ZFHX3, ZFP37, ZFPM2, ZFYVE27, ZIC1, ZIC3, ZKSCAN1, ZKSCAN5, ZKSCAN7, ZNF101, ZNF17, ZNF205, ZNF207, ZNF215, ZNF25, ZNF266, ZNF28, ZNF280B, ZNF287, ZNF343, ZNF358, ZNF362, ZNF382, ZNF395, ZNF408, ZNF462, ZNF487, ZNF524, ZNF528, ZNF557, ZNF559-ZNF177, ZNF570, ZNF625, ZNF627, ZNF662, ZNF665, ZNF672, ZNF689, ZNF704, ZNF706, ZNF747, ZNF771, ZNF804B, ZNF83, ZNF852, ZNHIT2, ZNRF1, ZSCAN18, ZSCAN31, ZSCAN4, ZYX
Column: ijbsv19p2740s2.xlsx-Sheet1-Unnamed_31
Caption: Supplementary table 4  Click here for additional data file

Genes (464): ACAN, ACSL5, ACSL6, ACTL6B, ADAMTSL4, ADCY2, AEBP1, AK1, ALB, ALDOA, ALPK2, ANGPT4, ANGPTL4, ANGPTL5, ANGPTL7, ANO7, APOD, AQP1, AQP4, ARHGAP36, ARPP21, ART3, ATF5, ATP6V0A4, ATP8B3, B3GALT6, B3GNT7, BARX1, BEX5, BGN, BMPER, BMPR1B, BNIP1, BOC, C1QL1, C1QTNF8, C2CD4D, CACNB1, CADM2, CALM3, CAMK2B, CASKIN1, CCDC63, CCN5, CCND3, CD72, CDC34, CDK10, CDK2AP1, CEP131, CERS4, CGREF1, CHADL, CHPF, CHRDL2, CHST10, CHST11, CHST12, CILP2, CINP, CITED4, CLCN4, CLEC3A, CLU, CMTM5, CNTN1, COCH, COL11A1, COL11A2, COL27A1, COL2A1, COL8A1, COL9A2, COL9A3, COLGALT2, COLQ, COMP, COQ10A, COXFA4L2, CP, CPAMD8, CPE, CPNE6, CRHR2, CRYL1, CSGALNACT1, CST7, CTHRC1, CTXN3, CYP27A1, CYTL1, DBNDD1, DDIT4L, DECR2, DENND6B, DGAT2L6, DIPK1B, DLX6, DNLZ, DOK1, DOK7, EBF4, EEF1D, EEF1G, EFEMP2, EIF3K, ELN, EPHB1, EPOP, ERGIC3, EVA1B, EXOC3L4, EXTL1, EXTL2, EYA4, F7, FAAH, FAM110A, FAM131C, FASTK, FBLN7, FBXO44, FEM1A, FGF6, FGFR4, FGFRL1, FHL3, FITM1, FKBP10, FLYWCH1, FMOD, FOLR2, FOXA3, FOXO6, FRMD1, FRMPD3, FRZB, FURIN, FXYD7, FZD9, GALE, GAPDH, GAS6, GCK, GEM, GFAP, GP1BB, GPC1, GPC6, GPRC5C, GPSM1, GREM1, GRIK4, GSN, GTF3C5, HAPLN3, HAUS8, HHIPL2, HLX, HNF1B, HS3ST3A1, HS3ST3B1, HS6ST2, HSPB1, ID1, ID3, IGIP, IGSF23, IL17RC, IP6K3, IRAK2, KCNA6, KCNA7, KCNG1, KCNIP3, KCNJ12, KCNK5, KCNN1, KCNQ5, KHDRBS2, KLHL33, KLHL40, KY, LCAT, LGI4, LIN7B, LMCD1, LMTK3, LPAR5, LRFN1, LRFN3, LRRC38, LRRTM3, LSMEM2, LSP1, MAB21L1, MAB21L2, MACROD1, MAPK12, MAPRE3, MARVELD1, MATN1, MATN3, MATN4, MCOLN2, MCRIP2, MELTF, MEN1, MFAP4, MFGE8, MGAT4A, MGP, MIA, MIER2, MMP25, MNMIP1, MRGBP, MRPL12, MRPS26, MYBPH, MYLK4, MYOC, NANOS1, NAT9, NDP, NECAB3, NELL2, NEURL1, NFKBIL1, NGEF, NINJ1, NKIRAS1, NOG, NOP53, NOSIP, NOTO, NPTXR, NRCAM, NT5C1A, NUCB1, NUPR1, OBSCN, OBSL1, OPN4, P2RX5, P3H3, P3H4, P4HTM, PACSIN3, PAGR1, PAM, PANX2, PAQR9, PARK7, PCOLCE2, PCP4, PCYOX1L, PDE7A, PDPN, PFKM, PGPEP1L, PHACTR1, PHKA2, PITX3, PKD2L1, PLA2G5, PLOD1, PLOD2, PMPCA, PNMT, PODNL1, POMC, POU3F3, PPP1R1B, PPP1R3B, PPP1R3C, PPP2R2C, PPP4R4, PQBP1, PRAF2, PRDX6, PRELP, PRKCQ, PRKCZ, PRRT2, PSTPIP1, PTDSS2, PTGDS, PTGES, PTH1R, PTP4A3, PTPN3, PXYLP1, PYCR1, QSOX1, RAB3A, RAC3, RACK1, RAMP1, RAMP2, RAPGEF3, RARRES2, RBFOX1, RCN3, RFLNA, RFTN2, RGMA, RNF112, RORC, RPL10, RPL10A, RPL11, RPL13, RPL13A, RPL14, RPL18, RPL18A, RPL19, RPL23, RPL27A, RPL28, RPL29, RPL31, RPL32, RPL35, RPL7A, RPL8, RPL9, RPLP0, RPLP1, RPS10, RPS11, RPS14, RPS16, RPS19, RPS2, RPS20, RPS24, RPS26, RPS27, RPS3, RPS3A, RPS5, RPS7, RPS8, RPS9, RPSA, RPUSD1, RRP36, RSPO3, RTKN, RTN2, S100B, SARDH, SCARF2, SCD5, SCN1A, SCN4A, SCRG1, SCT, SCUBE1, SEMA7A, SERP2, SERPINH1, SFRP2, SGPP2, SHC2, SHISA4, SIAH2, SLC16A3, SLC16A4, SLC16A8, SLC17A9, SLC1A6, SLC22A17, SLC25A4, SLC25A48, SLC26A11, SLC38A4, SLC4A11, SLC4A3, SLC52A3, SLC6A12, SLC8A3, SMARCD3, SMIM1, SMIM5, SMO, SMOC1, SMOC2, SMYD2, SNED1, SNPH, SNRPD2, SNTA1, SOBP, SOD3, SOX8, SOX9, SPARC, SRGAP3, SRPX2, SRRM3, SSR2, SSR4, ST3GAL3, STK33, SUSD5, SWI5, SYN1, SYT2, TBXA2R, THAP3, THBS4, THEM5, TLE2, TLX1, TMED4, TMEM129, TMEM150A, TMEM163, TMEM174, TMEM200C, TMEM52, TMEM86B, TMUB1, TNS2, TOMM34, TP53I13, TPD52L1, TPGS1, TPM2, TPT1, TRIM7, TSPAN4, TSPAN6, UBA52, UBE2S, UBXN11, UCMA, UNC13C, UNC93B1, VASN, VIT, VTN, WDR54, WNK4, WNT16, WNT5B, WSCD2, WWP2, XYLT1, YBEY, YBX3, YIPF2, YIPF3, YIPF7, ZBTB46, ZNF385C, ZNF630, ZNF692, ZNF775, ZNF821, ZSCAN9
Column: ijbsv19p2740s4.xlsx-upregulated_DEGs-gene_name
Caption: Supplementary table 6  Click here for additional data file

Paper: PMC10266073 (part 3 of 3)
